Paper: PMC10810675
Source: Rummagene, which extracts columns of genes from supplementary tables. Genes are given as human symbols even where the study used another organism, and not in the table's order.

Column: pone.0294573.s008.docx-1-Geno_code; pone.0294573.s009.docx-2-Geno_code
Genes (8): CLIC1 PPT2 PRB3 WHR1 GPANK1 MSH5 C6orf47 BAG6
